Gene lists read by software from the paper's tables and supplementary files (Rummagene). Names were converted to human gene symbols, whatever the organism studied; row order is not kept.

Genes (95): CACNA1A, CACNA1B, CACNA1D, CACNA1E, CACNA1F, CACNA1G, CACNA1H, CACNA1I, CACNB1, CACNB2, CACNB3, CACNB4, CACNG2, CACNG3, CACNG4, CACNG5, CACNG7, GAPDH, GUSB, HCN1, HCN2, HPRT1, KCNA1, KCNA2, KCNA3, KCNA5, KCNA6, KCNA7, KCNAB1, KCNAB2, KCNB1, KCNB2, KCNC1, KCNC4, KCND1, KCND2, KCND3, KCNE1, KCNE2, KCNF1, KCNG1, KCNG2, KCNG3, KCNG4, KCNH1, KCNH2, KCNH3, KCNH4, KCNH5, KCNH6, KCNH7, KCNJ1, KCNJ11, KCNJ12, KCNJ13, KCNJ14, KCNJ3, KCNJ4, KCNK1, KCNK10, KCNK12, KCNK13, KCNK15, KCNK16, KCNK2, KCNK3, KCNK4, KCNK5, KCNK6, KCNK7, KCNK9, KCNMA1, KCNMB1, KCNN4, KCNQ1, KCNQ2, KCNQ3, KCNQ4, KCNQ5, KCNS1, KCNV2, SCN10A, SCN11A, SCN1A, SCN1B, SCN2A, SCN2B, SCN3A, SCN3B, SCN4A, SCN4B, SCN5A, SCN7A, SCN8A, SCN9A
Column: 13041_2025_1205_MOESM1_ESM.docx-2-Gene_Symbol

Paper: PMC11983933
